Paper: PMC5017677
Source: Rummagene, which extracts columns of genes from supplementary tables. Genes are given as human symbols even where the study used another organism, and not in the table's order.

Column: pone.0161916.s002.xlsx-Total_targets-Unnamed_3; pone.0161916.s002.xlsx-Filters-Unnamed_3
Caption: considered the genes that were related at least with three of the selected miRNAs (**S1 Table**)  (XLSX)  Click here for additional data file
Genes (544): DAAM1, PRKCE, SIRT1, ADAM17, PPP2R2B, FOSB, WNT10B, CDS1, POU5F1, FZD8, RPL36A, DLG2, RAB11B, NCS1, CCND2, DNAJC18, MTMR14, TRAF3, ENAH, LDHB, ZNF875, GTF2H1, BBC3, TAF4B, GFPT1, ADCY5, USO1, SMAD5, GABRA5, TTK, PPFIA3, MDM2, MAP3K9, THRAP3, MYLIP, CDK1, CACNA1C, CSF1, PDGFRA, KIT, NCOA1, GRK3, ITGA5, CAST, ATP5MC2, ENPEP, CBX5, ARHGEF12, DYRK1A, PRKD1, KLF5, EIF5, AK5, ELMO1, USP4, INPP5B, MPRIP, CNGB1, ROCK1, ARHGEF2, TAOK3, PPP3CA, CD3G, KLRD1, LIF, FGF9, PROS1, MAFG, UCP3, GRIK2, AKAP1, SP1, PTGS1, PALS1, TBL1XR1, USP31, CDK8, RBBP4, SOCS6, ABCA1, VAPA, ACVR2B, HNRNPA2B1, PPP1CB, ZFHX3, PDE4D, GOSR2, WIPF1, E2F3, SEPHS1, ICMT, ERBB4, TFRC, ABHD12, UBE2K, PRPF40A, WNT1, BMPR2, PPP2R5E, RAB5A, GLI3, SKP1, LDLR, CDK5R1, MMP13, CDKN1B, ERO1B, USP47, SORCS1, PSMB2, F13A1, ADCY1, PBRM1, CRY1, CIITA, ATP2B4, CBLL1, UBE2Q1, ITGAV, CHMP4B, IL2RG, TCF4, CHRNB2, EPHA8, KDELR1, ATF3, NFIB, ITK, HMGA2, SSX2IP, NR2C2, PRKAA1, CAV2, BMI1, ZDHHC17, S1PR1, EEF2K, COL2A1, GUCA1B, DPYSL5, RPS6KA5, PTGES3, CKS1B, KPNA6, WNT5A, SACS, GOSR1, HS2ST1, BHLHE40, MAT2A, PTEN, CHST1, PTPRD, PDIA3, SLC2A1, MAT2B, TXNIP, CRKL, ITGA9, SRPK2, LDLRAP1, IRF1, APC, LMNB2, CCNF, C9, ALG13, NMNAT2, ATP2A2, ADAM10, ELP1, PTPMT1, EFNA5, ITPK1, FGF2, LAIR1, PTPN11, COL6A3, NNT, FLT1, MAP3K4, ITSN2, MAGI1, ARID4B, WASL, DNMT1, FGFR3, ATRX, EIF4EBP2, USP33, PARP16, ROBO2, BDNF, RGN, MTMR1, SAP18, FOXA1, ELF2, ARCN1, CAMK2D, TNFRSF1B, USP27X, CCKBR, TAF4, SMS, SMARCA4, DNAJC16, PRKAB2, CXCR5, NOG, TSPAN6, ERBB3, NT5C3A, SERPINE1, RASA1, LEFTY2, MED6, PLPP3, TEK, CCL5, KLF4, IL6ST, EIF2S2, ACVR1, PALM2AKAP2, CUL3, MITF, ARF4, NADK, PTPN14, CLOCK, DCX, ROBO1, GRIK3, AKAP7, XIAP, ADCY3, NRAS, COL6A6, TCF7L2, SLC12A2, SNAP91, PLCB1, CDC7, CDK6, CDC25B, DNAJB4, USP6, MAPK10, JARID2, NPR3, PGM3, YWHAB, NLK, UBE2D1, SYNJ1, PGR, MMP10, FZD2, ACP3, SEPTIN9, SCAP, ERRFI1, USP12, TNKS, PLEKHA2, DPYSL2, HAND1, EPS15, DSEL, PRKAG2, PDE1C, MASP1, MPL, BMP3, USP7, PSMC2, RAB34, PODXL, IKBKB, SLC2A3, ELF5, GRINA, CUL1, PCYT1B, CFL2, KRAS, GPX8, PIK3C2A, SMAD2, CNR1, TGFB2, SHANK2, HTR4, CDH11, NFYA, SGMS2, PPM1D, CREBZF, PDE5A, NOCT, CANX, RCAN2, DDX6, USP36, GNAI3, BACH1, SUDS3, EIF1, OCLN, SLC1A2, SEMA3A, CAMK2A, MED12L, SOS2, MAF, FGF7, IGF2BP1, EXTL3, HSPA4L, ADCY2, ELF1, IL10, TAC1, SH3KBP1, ASPH, MBD2, MDM4, GFAP, ARHGEF17, PRKAA2, KPNA4, HSPA12A, PTPRM, LBR, PLK1, PPARGC1A, DNMT3B, HSPB6, RAD23B, F11R, AQP4, MXD1, SRF, TNPO1, ITSN1, RTN4, HS3ST3B1, MSMO1, MRAS, GDNF, SMARCA2, HLA-DQB2, DNAJB12, NOX4, CYFIP2, GTF2E1, PGF, PDE4B, SOS1, MET, ADAM19, PPARD, KAT7, MTA2, SEPTIN10, CAND1, UBE2G1, LRP8, IGF1R, IGF1, KPNA1, FLOT2, WWC1, DPYSL3, COL4A1, SMAD9, MED21, IRAK3, NR1I2, ITGB8, ETNK1, EFNB2, TLR6, IRS1, DGKB, NEDD4L, HLA-A, AHSG, HLA-DQA1, MTMR3, PPP1R12A, JUP, VAV2, TICAM2, NSD1, FKBP5, MAP3K2, FADS1, AP1G1, PITX2, PMEPA1, PNOC, ITGA11, HMOX1, SMARCD1, SMARCE1, AJUBA, SUV39H2, GK, MAX, SPTLC3, EPAS1, RICTOR, PLCG2, NRP1, INHBB, ABL2, PIK3R3, GPR17, RAP1B, EFNA2, CAMK1, PHC3, USP48, FGFR2, PRP4K, SYT2, SH2B3, MTMR9, NFAT5, TBX5, ISL1, STAM, GK5, LPAR1, EPHA4, SUFU, UBE2D3, PSEN1, CAMKK2, CEBPG, DMPK, PXN, NFIX, IPO5, PYGO2, SP4, PPARGC1B, PPM1B, FRS2, MED1, KLF6, CLDN11, ADAMTS5, DUSP8, ADCY6, RBFOX2, COXFA4, POU2F1, NEUROD1, NRG3, TNFRSF9, CPT1A, CASP7, NUMA1, FZD5, KLF9, PLA2G12B, PIP4K2B, BCL2L11, TRAK1, TEAD1, HOMER1, JUND, PPP2R5C, TNFSF15, RAP2B, UBE4B, EFNB1, RPTOR, MMP15, BHLHE41, IL15, ARHGAP5, HHIP, COL5A2, PTPRE, B4GAT1, GPT2, ARHGAP26, ESR1, KDELR3, UBE3B, PI4KA, DNM3, F3, PRR5L, SRGAP1, RUNX1T1, NCF2, CSNK1G1, PPM1L, KLF12, HS3ST2, RORA, GLG1, SOCS3, DOK6, RPRM, SHC3, MTMR6, USP32, PPP1R10, SLC8A2, MBOAT2, CFTR, TGFA, ENC1, GADD45A, ETS2, PTPRB, GABRA1, HMGCS1, ANAPC7, PPARA, DNAJA2, ZEB2, CS, NXPH2, ACVR1C, MTOR, EYA3, PPFIA1, RDH10, FZD3, SCD5, IL12B, EPN2, KALRN, PARP8, DLD, HLA-DQB1, FGF16

Column: pone.0161916.s002.xlsx-Final-Unnamed_3
Caption: considered the genes that were related at least with three of the selected miRNAs (**S1 Table**)  (XLSX)  Click here for additional data file
Genes (59): CAST, SGMS2, PPFIA3, MTMR9, KPNA1, CBLL1, SMARCD1, ZFHX3, RAP1B, KIT, CLOCK, PTPRB, CS, ACVR1C, PIK3R3, ENAH, GOSR1, EYA3, KAT7, PTEN, MAP3K2, BMPR2, FLT1, SSX2IP, FGF2, ITGB8, MAF, CNR1, FGF16, LRP8, RPRM, NFAT5, MDM4, ARHGEF12, NSD1, BCL2L11, VAV2, PPP1CB, ASPH, IGF1R, ARHGEF17, ROBO2, ROCK1, NMNAT2, DLG2, UBE3B, PTPN11, PTPN14, RBFOX2, RORA, SUDS3, INHBB, SHANK2, TAF4B, JUP, PPARGC1A, EFNB2, CDK6, CPT1A
